Source: Rummagene, which extracts columns of genes from supplementary tables. Genes are given as human symbols even where the study used another organism, and not in the table's order.

Genes (18): ATG5, AURKA, CCND3, FASLG, HACE1, HIF1A, IL10, JAK2, KDR, NOTCH1, PDGFRA, PRDM1, SERPINB9, STAT3, TNFAIP3, TP53, TP73, VEGFA
Column: JBB2011-790871.nxml--Genes
Caption: targets for mutations or methylations in NKTCL when compared to normal NK cells (see **Table 2**)  Potential Therapeutic targets for extranodal NKTCLLMP2-TRCCND3SERPINB9FASLTNFAIP3STAT3JAK2IL10AKT1/2/3NOTCH1β-CATENINPDGFRAPDGFA/BHGFR (MET)VEGFR2VEGFAHIF1αPRDM1ATG5AIM1HACE1TP53TP73AURKA

Paper: PMC3085502
